Paper: PMC3537625
Gene lists read by software from the paper's tables and supplementary files (Rummagene). Names were converted to human gene symbols, whatever the organism studied; row order is not kept.

Column: pone.0052242.s001.xlsx-Sheet1-Gene
Caption: Taqman assays and microarray sequence codes for Taqman-microarray comparisons.(XLSX)  Click here for additional data file
Genes (29): IL13, CAMP, CRAT, TNF, CCL22, TNFRSF11A, CCL8, ICOS, IL36G, IL7R, IL20, IL19, IL12B, CCL5, IL26, S100A8, CD3G, IL23A, FOXP3, IL22, CXCL6, TNFRSF11B, KRT16, CHRM3, IL36A, IL17F, IDO1, TNFSF11, IL17A
